Paper: PMC10960040
Source: Rummagene, which extracts columns of genes from supplementary tables. Genes are given as human symbols even where the study used another organism, and not in the table's order.

Column: 41467_2024_46605_MOESM4_ESM.xlsx-Figure_5b-Figure_5b_left_CL3
Genes (17): VIPAS39, KLF2, SP1, TGFB1, HRAS, KITLG, ITGB3, F2, VEGFA, SRF, NBEAL2, CSF1, IFNG, GATA1, WT1, TP53, FN1

Column: 41467_2024_46605_MOESM4_ESM.xlsx-Figure_5b-Figure_5b_right_CL5
Genes (16): IRF5, IRF1, NONO, IFNG, STAT1, IFNA2, IRF7, EIF2AK2, MAPK1, IRGM, IFNL1, STAG2, IRF3, RNASEH2B, PRL, TLR3

Column: 41467_2024_46605_MOESM4_ESM.xlsx-Figure_7f-Figure_7f
Genes (5): RALB, ISG15, IFIT3, CCL5, IRF7

Column: 41467_2024_46605_MOESM4_ESM.xlsx-Supple_Fig_4d-Supplementary_Figure_4d
Genes (5): PF4, VWF, GP9, THBS1, PPBP
